Paper: PMC13659962
Gene lists read by software from the paper's tables and supplementary files (Rummagene). Names were converted to human gene symbols, whatever the organism studied; row order is not kept.

Column: 12964_2026_3090_MOESM2_ESM.docx-3-Gene
Genes (60): MYRF, TAF1C, NFKB2, MID1IP1, TSPOAP1, CIITA, PPP3R1, MAPK1, PCNA, EFEMP2, ZNF106, RBM15B, METTL14, CALR, NEIL1, INSYN2A, PLD2, YTHDC1, PLD4, NF1, YTHDC2, FOS, ADGRG5, PIM3, TSNARE1, YTHDF2, NEURL4, ANKRD9, CERS6, ITGAD, AGRN, PIGQ, MCM2, OPRL1, DENND6B, FER1L5, BAX, FTO, HSP90AA1, YTHDF1, NUMB, METTL3, RBM15, ALKBH5, GPR65, PLEKHG2, TMEM185B, ANO8, BORA, LRRC56, YTHDF3, APAF1, TBKBP1, ZNF251, WTAP, GSR, HSPH1, SLC67A1, MAP4K1, DNAJB1
